Gene lists read by software from the paper's tables and supplementary files (Rummagene). Names were converted to human gene symbols, whatever the organism studied; row order is not kept.

Genes (12): CLEC10A, CD34, ICAM1, NCAM1, MS4A1, PTPRC, XCR1, CLEC4C, EPCAM, CD68, CLEC9A, CD1C
Column: 43018_2024_889_MOESM3_ESM.xlsx-Supplementary_Table_1-Unnamed_2

Paper: PMC11779648
